Paper: PMC9098221
Gene lists read by software from the paper's tables and supplementary files (Rummagene). Names were converted to human gene symbols, whatever the organism studied; row order is not kept.

Column: elife-73523-fig1-data2.xlsx-Sheet1-Unnamed_0
Caption: Primary data for graphs in panel C
Genes (5): ARID1A, SMARCA4, SMARCB1, SMARCC1, SMARCC2

Column: elife-73523-supp1.xlsx-sheet1-Unnamed_2
Caption: and pACT2-SMARCB1 (Figure 1A). Approximately 23–36 proteins were identified as potential interactors with IPMK (**Supplementary file 1**)  Yeast two-hybrid screening assay using IPMK as bait
Genes (58): ACTA2, ACTB, ADGRB2, ADGRB3, APLP1, ATP5F1D, ATRX, B4GALNT1, CLU, COASY, COL11A2, CTSD, CYP46A1, DLG4, DRG2, EHMT2, ENO2, FAM3A, FAM3C, FEZ2, GAPDH, GFAP, GLUL, GPANK1, HNRNPH1, HSPD1, HTRA2, KHDRBS1, MAP1A, MDH1, MIF4GD, MPP1, NEURL1, NEUROD2, NFS1, PCDHGC4, PGLS, PLD3, PSMD2, PSMD8, PSMF1, RBM5, RNF208, RPLP0, SEPTIN4, SEPTIN8, SGSH, SLIT3, SMARCB1, SPARCL1, SWI5, TARS2, TNC, TNNI3K, TNRC6B, WSCD2, YBX2, YWHAH
